Gene lists read by software from the paper's tables and supplementary files (Rummagene). Names were converted to human gene symbols, whatever the organism studied; row order is not kept.

Genes (843): DEDD2, TCP1, SRSF2, SINHCAF, DNAJC1, IL33R, RNASET2, TMEM167A, STMP1, GSDMD, HSP90AB1, CMC1, OAZ1, ISG20, MRPL41, BAX, GANAB, SAP30BP, SLC38A5, NELFE, ADAM28, SMIM22, TMEM59, CD37, NCLN, MCL1, ENAM, COX5A, SLC25A39, PFN1, ZFAND2A, CIRBP, FBXO32, RGS21, NOPCHAP1, SEL1L3, KLF10, AIG1, GPR143, BAMBI, ARF1, PSMA6, MRFAP1L1, PODXL2, DUSP10, TUBA1A, PTPRCAP, KDELR1, SEC62, CCDC167, TOP6BL, SPAG4, RAC2, TUSC2, PDIA3, ZNF207, RCSD1, DNAJB6, HINT1, S100A7, TFF2, B2M, STOML2, KRT8, SPCS2, TUG1, TP53BP1, EIF5A, PRCC, CDC6, BRCC3, CCDC107, WIPI1, MT2A, TAGLN2, CSPP1, LGALS1, PTGES3, AKR1B1, HLA-DRB1, THAP12, NOL11, IFI27L1, FKBP11, PTEN, NKTR, GLUL, PAIP2B, TASL, RGS2, MAP2K3, DNAJB11, SYNGR1, B4GALT1, UHRF2, SHARPIN, MED21, TXNDC5, CLU, PGRMC2, IL6ST, LMNA, SF3B5, PSMD7, IFITM3, SF3A3, PSMB2, MZT2A, NDUFAF6, TNFRSF9, CCL5, CFLAR, FCGR2B, RPN1, MAPK6, ZEB2, TOPORS, PSMB8, YIF1A, AGA, ASNS, LTC4S, RORA, AURKAIP1, RAB30, ATAD3C, BACE2, ARPC4, HEATR5A, TIMP3, DAPP1, HDDC2, MT-ND3, COX6A1, POU2AF1, COPE, RPS4Y1, TOMM7, H3-3B, RPLP1, HSPH1, HLA-DOB, BIRC3, GIPC1, KRTCAP2, CCDC59, PARVB, MT-CYB, PEBP1, PARL, EMC7, CD27, TMED4, CTHRC1, TUBA4A, SSR4, TTC3, HNRNPUL1, SDHC, HSP90AA1, CTNNB1, FDX1, CASP10, CEBPB, SMAP1, MRPL55, HIF1A, APOBEC3C, DRAP1, MANF, MAN1A2, HSPD1, PDCD2, HCST, CHID1, NFKBIZ, TRA2B, ITM2B, IL2RG, MTERF4, KRT18, LBR, KANK1, ADD3, JSRP1, SMYD3, DNAJB1, TSLIG1, DDOST, RMND5A, FTH1, MYL12A, GMPR, RPL23, POLI, CRBN, BMI1, GORASP2, FTL, CREB3L2, TMEM208, HSPB1, ALDH1A1, GLIPR1, CTNNBL1, PPP1CB, CLIC1, AUP1, CUL4A, S100A9, TP53INP1, CSF1, VCP, CNDP2, LMAN1, ATP1B3, DUSP22, CATSPER1, TPM4, NFKBIA, PRDX4, GHRL, DERL1, CALU, GPR65, COXFA4L3, HLA-C, GALNT11, ALAS1, RAD23A, CD63, TAPBPL, TECR, STK17B, STX11, CPNE3, BCL3, TXNIP, TSPAN7, PCMTD1, ELL2, SH3BGRL3, ILF3, GYPC, TMEM176B, TREX1, CD44, HPGD, IFITM1, MT-ND4L, MS4A2, AHR, BIK, CAVIN2, SELENOS, TIMP1, C1orf174, A1BG, PIM2, GTF2B, EMC10, PPIA, SRGN, PSMB6, RNMT, SEC11C, CHCHD10, RABEPK, SRD5A3, NMRK1, MXD1, TCEANC, ERLEC1, PTK2B, PPIB, MT-ND4, CFAP68, MTHFD2, FHL1, VOPP1, CD79A, GRAP2, CTSS, GNG7, INTS6L, MEF2C, PRKD2, ATP6V0B, SCARB2, TMEM233, ARPC1B, AFF4, HNRNPH1, BTG1, CRIP1, ERGIC1, NSD1, TBC1D17, NDUFC1, SRSF5, SOCS6, RAB27B, B4GALT5, CD69, ZFP36L2, UBB, SLC25A33, ANKLE2, HSPA6, LPXN, SPINK2, TMEM123, TENT5C, CFL2, RCN1, LMNB1, MAGED2, XAB2, THEMIS2, HBEGF, TAP1, LCN2, ARPC5L, ABCB9, HPGDS, SDCBP, C19orf33, BHLHE40, PSME1, VWA5A, ELP5, LYZ, CMTM7, NOP58, CTSG, RPN2, FGL2, YWHAQ, ELF1, P4HB, IFT25, OS9, MT-ND5, SFMBT2, TRAPPC2L, HLA-DPA1, TAF1D, SURF1, LYST, MLEC, GATA2, CORO1B, MT-ATP6, ANKRD36C, EHMT2, PRKD3, PREB, EXD3, SUSD3, NUCB2, YIPF5, ATP6AP1, STX5, ILF2, ATP6V0A1, CST7, INTS6, HSPA13, COX16, JUN, EIF4E2, STAT1, FKBP4, ANXA2, HSPA4L, NAXE, IFNGR1, FCER1G, PSMB4, LARP1, PSMB3, CCDC144A, SYNC, GRN, KLHL28, LIPF, CCT8, SLC2A3, TMSB4X, CNBP, DNAJC19, ANXA1, RILP, RAB11B, DERL3, RHOB, TIMM8B, DNAJA1, KIT, C1orf122, PPM1G, COX7A2L, INSR, CKLF, EMP3, YWHAZ, HLA-A, GCSAML, TLE4, SERPINH1, PSME2, IFITM2, HLA-DPB1, CHORDC1, SLC35B3, IER2, TFF1, ARL4D, FAM3C, PDXK, STYXL1, PHPT1, PRELID1, TALDO1, CMPK1, LITAF, NKRF, HLA-F, PTP4A1, XBP1, POLR1F, ERAP2, EIF2S3, CDC42SE1, SAT1, JUNB, STIM1, VSIR, BCL2A1, LRIF1, UQCRC1, AHSA1, PRDX1, KRT10, MAOB, ARID5B, MSI2, MRPL35, NAF1, TSR3, STIP1, PIGF, SSR3, SLC1A4, IER5, H1-2, ZBTB38, GALNT6, KEAP1, VASP, FCRL5, ANKRD28, TPD52, NTM, CCNI, GADD45G, DNAJC15, MICU2, ZFP36, CST3, CALR, PSMB9, HSPA1B, TPSAB1, HSPA8, PSMB10, CXXC1, PUM2, TMED5, PRDX2, COIL, ERGIC3, PKM, UCP2, MSN, MRPL18, TSC22D2, NXF1, NDUFA6, BCL10, ISOC2, GOLT1B, SYAP1, FAM174A, UTP3, TSC22D3, TXNDC15, CYBA, MLF1, EMC9, ALKBH7, APOE, NFKB1, GKN1, CACYBP, SDF2L1, TZMP1, SERTAD2, PLAUR, TMEM205, ZFP14, RHEX, TLE3, MYL6, EIF3H, DOK2, TRIB1, HDC, TSPYL2, KCTD18, SAR1B, WARS1, HSPA1L, NPC2, KLF13, JUND, ICAM3, AKNA, MYDGF, UNC50, AP2M1, LDHB, E2F5, PDIA4, ARMC1, CREBZF, SLAMF7, DERL2, HNRNPR, HIGD2A, SACM1L, IGLL5, PABPC4, ENTPD1, GMPPA, STARD7, HSPA1A, PSMC5, H2BC12, TMEM38B, KLRB1, DYNLL1, SAMSN1, MRPL16, TRPV2, AZIN1, PARK7, ODF2L, CD38, CST6, SMAD4, PDIA6, MRPS31, UQCRH, DDT, POP7, SCNN1B, JCHAIN, REL, FAM217B, CMTM6, CD3D, SEC61A1, ATF3, TM9SF4, KMT2E, EIF4A1, QPCT, BABAM2, PPP1R15A, RPL8, MTA1, DTNBP1, MUC5AC, DNAJC7, DDX5, FBXW7, NANS, RELB, NDRG3, FUT8, SERPINA1, SOCS1, KCNMB1, SRPRB, TRIR, ICAM1, MT-ND1, SDC1, MT-CO2, PFDN4, CLTA, LAT, ACSL4, FKBP2, LY96, POLR2L, DNAJA4, EEF1D, NUDT14, TIFA, IDH2, NDUFS8, HSPA5, ICAM2, SMAP2, RBM42, CTSD, PIK3IP1, CYTIP, PDK1, SEC61B, H3-3A, TINAGL1, TMED9, PGC, OPTN, SCML1, DDX3X, LAPTM5, LMBRD1, RGS1, RER1, PDCD5, MAP1B, CADPS, CD3E, ZFP82, NCOA4, DGCR6L, NASP, NFE2L2, S100A4, N4BP2L2, SLC52A2, PRKX, INSIG2, RSRC1, MAD2L2, RANBP1, ARL5B, ARPC3, RPS26, RGS13, CARD16, ABHD3, MGMT, FOSB, TUBGCP2, TXNDC11, BTN3A2, UBE2B, NFKBID, CLEC12A, CREM, DUSP1, ZC3H6, THAP7, HAGH, ACP5, RASSF5, UBC, NR4A1, RPL3, ERN1, MFF, TRIM33, POLR2A, HSD17B12, DNTTIP2, HERPUD1, UBE2J1, HSPE1, SET, LAPTM4A, HLA-DMA, GLCCI1, VKORC1, IFI6, MZB1, CFL1, SAMD9L, PRDM2, PSAP, HSP90B1, NOM1, LEO1, PAG1, RPS9, CDKN2A, BIN2, THAP2, KLF6, IL7R, MEI1, PRDX5, CXADR, LSP1, CCR10, FAM120B, TOB2, MT1G, HLA-B, HMGN1, KIAA1143, DPP7, OAZ2, ISG15, CFAP298, MAP3K13, BAG3, TPST2, SKIL, GUSB, HLA-DRA, GPR183, ACTB, CLNK, AKAP17A, IMMP2L, LGALS3BP, SPCS1, ST6GAL1, PSMA7, RRBP1, ATP5ME, RASGEF1B, RABAC1, TAPBP, FAHD2A, HLA-E, MACROH2A1, SHISA5, MUC1, CDK5RAP3, LY6E, KLF2, VIM, NDUFS7, ANKRD37, PRDM1, UBE2N, HMGB1, NR4A2, COMMD3, CNRIP1, ANP32B, TNFAIP3, PLIN2, COPZ1, RAB3A, PTGS1, TMBIM6, PGA3, RIDA, SPATS2, RALB, TNFRSF17, HM13, CD52, CAPG, TRAM1, MT-ND2, SPCS3, MRPL11, DCTN4, TMEM107, CD2, FOSL2, ASAH1, ENSA, TADA3, DUSP6, RPL36A, CITED2, IRF2BP2, EIF3E, ACAT1, SSR1, TSPAN31, CCNC, EHD1, LAMP2, MT-CO1, DNAJB4, ZDHHC12, ARHGDIA, OSTF1, STMN1, PSMB7, VAPA, KDELR2, PSMA4, LGALS4, ARL16, RBMX, TXN2, TRNAU1AP, SVOPL, GEMIN8, FBXL17, ARHGAP30, SLC3A2, IFNAR2, MAP3K8, MRPL23, ATF7, MICOS13, CLK1, UBE2J2, TBCB, TLN1, LSM5, YBX1, ARL6IP4, SELENOM, SEC14L1, GSTP1, CUTA, DNAJC3, NAMPT, RPL39L, LRRC28, CDC42, ARHGDIB, MT-CO3, CD74, PSMB1, TMED10, SUB1, SRP72, ITM2C, PAK2
Column: thnov12p0620s5.xlsx-positive_markergenes_mast-Unnamed_0
Caption: Supplementary table 4  Click here for additional data file

Genes (842): PTGES3, BCL10, PSAP, LTC4S, SCNN1B, KEAP1, DDT, NUCB2, TNFAIP3, ABHD3, PPIB, ZBTB38, HSPA8, CARD16, TM9SF4, TFF1, MTERF4, TAF1D, DNAJC15, GADD45G, VOPP1, ICAM1, PDIA4, ZC3H6, HLA-C, AKAP17A, MT-ND4, ERGIC3, PDIA6, ELP5, FKBP11, SRSF2, PIM2, PIGF, MT-ATP6, CLK1, ICAM3, RGS1, PKM, PFN1, DUSP6, LCN2, ARPC1B, TAPBP, DNAJB1, HSPE1, ATF7, SH3BGRL3, EMC7, UBE2B, BMI1, CDC42SE1, TOMM7, CD27, SAMSN1, PLAUR, ARL16, FHL1, SRP72, PSMB2, TSR3, FOSB, THEMIS2, DUSP10, SCARB2, XAB2, GMPR, LGALS4, MAP2K3, SOCS6, HLA-DPB1, TSC22D3, SF3B5, AHSA1, PARL, HIGD2A, LRIF1, TREX1, PUM2, TMEM123, RRBP1, KCNMB1, CCDC144A, LAMP2, KRTCAP2, PEBP1, NANS, DNAJC19, POLI, SFMBT2, CFAP68, IFITM3, IL6ST, YWHAQ, OS9, CST3, SMAP2, DDX3X, ERLEC1, THAP7, COPZ1, RPL39L, ATP6AP1, AUP1, KANK1, CCNC, NOL11, CD38, HSPA4L, VWA5A, CFL1, SEC11C, RMND5A, MRPL55, ARPC3, RALB, TMEM107, TRIB1, HBEGF, FBXW7, OSTF1, PPP1R15A, TLE4, A1BG, RAC2, MRPS31, AHR, NKTR, TMED9, MSN, INSR, IFI6, ERN1, TP53INP1, SLC25A39, PHPT1, PSMB8, VCP, TBC1D17, EXD3, NOM1, CLNK, GEMIN8, ALDH1A1, SDHC, CXXC1, MYDGF, PSMD7, NCLN, GLCCI1, CHORDC1, TXN2, MRPL41, PPP1CB, IL7R, ZFP82, EIF3E, APOBEC3C, IRF2BP2, MT-ND3, SMIM22, PAG1, MRPL23, TOB2, CD69, HLA-E, PRDM1, GPR183, CLU, RABAC1, CRIP1, BACE2, TNFRSF17, MTHFD2, FUT8, GRN, PSMB1, TIMP1, PARK7, BAG3, FAHD2A, ATP6V0B, NDRG3, RPN2, RCN1, ASAH1, H3-3B, CD3D, NAMPT, MT-ND5, CAVIN2, MT-CYB, SPAG4, ANKRD36C, UBB, PRDX5, GORASP2, DDX5, ACSL4, NDUFAF6, HDDC2, DDOST, MRFAP1L1, CLEC12A, STMP1, DNAJA4, IL2RG, COMMD3, CHID1, INTS6, MAGED2, SCML1, ANKLE2, YIF1A, UHRF2, AFF4, HMGN1, HDC, NR4A2, MXD1, MANF, BHLHE40, MRPL11, KIAA1143, LMAN1, TUBGCP2, NOPCHAP1, JUN, ERGIC1, CNBP, MUC1, ENAM, SDF2L1, PTK2B, B2M, HLA-B, RGS13, TXNDC15, CCR10, CDK5RAP3, CIRBP, S100A9, RBM42, ATP6V0A1, MAP3K13, IFNAR2, RPL36A, RPL23, B4GALT1, CHCHD10, CSPP1, MEI1, PSMA6, TMED10, KLRB1, MT1G, SRGN, MTA1, FTL, HLA-DRA, ST6GAL1, GTF2B, RORA, NDUFC1, TAGLN2, DGCR6L, STOML2, ISOC2, CD63, COX7A2L, HPGDS, FBXL17, ISG20, RGS2, NFKBID, DRAP1, RIDA, AKNA, ARPC4, VIM, ABCB9, TUSC2, FAM174A, CTSD, MAP1B, SET, APOE, RAB30, YIPF5, JCHAIN, NCOA4, CTHRC1, CFAP298, PFDN4, UBE2J1, ATAD3C, IMMP2L, TIMM8B, PRDM2, DERL3, SEL1L3, RCSD1, KLF10, PSMB10, CMPK1, GPR143, PGA3, HSPA5, NASP, UQCRH, ARL5B, HNRNPR, HSP90B1, NR4A1, LGALS1, IFITM2, MS4A2, ELL2, FCER1G, PRKD3, SLC3A2, PABPC4, CLTA, CREB3L2, THAP2, FTH1, B4GALT5, CACYBP, HLA-DOB, UTP3, ARL4D, TMEM176B, RABEPK, TADA3, COX5A, TXNDC5, BTN3A2, CEBPB, ACP5, ANKRD37, PSMB3, GIPC1, VKORC1, HLA-DPA1, STIP1, QPCT, STK17B, GSDMD, SEC61A1, MICU2, CMTM7, TPD52, POLR2A, MAD2L2, FKBP2, HSPA6, IFI27L1, CLIC1, POU2AF1, MACROH2A1, KDELR1, KRT18, HLA-DRB1, SAR1B, ARHGDIA, TSLIG1, KLF13, SERTAD2, PSMC5, NKRF, CAPG, TP53BP1, PTEN, SPINK2, UQCRC1, RPS4Y1, AKR1B1, ACAT1, CMC1, BCL2A1, TBCB, DOK2, KLHL28, CTNNB1, ENSA, MT-CO3, GSTP1, ARF1, CASP10, LYST, VSIR, RASGEF1B, PRDX2, BABAM2, EMC9, STAT1, P4HB, SYAP1, MSI2, ALKBH7, EMC10, NUDT14, FGL2, RAB27B, TAP1, CDC42, ATP1B3, DNAJC1, SRD5A3, TZMP1, PDCD5, GMPPA, ENTPD1, PRDX1, DEDD2, ZFP14, ARPC5L, SEC62, AGA, PCMTD1, GUSB, SPCS2, NFKB1, N4BP2L2, PRKX, MYL6, TCEANC, TINAGL1, LGALS3BP, PSMA7, ZFP36, KIT, PLIN2, GATA2, LY96, RER1, SYNGR1, ASNS, CREBZF, SKIL, EIF5A, TSPAN7, GHRL, FAM3C, ILF2, LAPTM5, SEC14L1, HSPH1, TAPBPL, BCL3, POP7, MZB1, NFE2L2, STX11, ANXA1, ADD3, CALU, TECR, DTNBP1, PTPRCAP, H2BC12, DNAJB6, CTNNBL1, PSME2, ARMC1, SSR4, IFNGR1, S100A7, REL, NFKBIA, STMN1, CREM, SAMD9L, H1-2, CSF1, CCT8, CORO1B, RASSF5, ZFAND2A, CRBN, SAP30BP, RILP, SINHCAF, ARHGAP30, ARHGDIB, RHEX, SLC52A2, HSPB1, LSP1, KRT10, PSMA4, EHD1, CCDC167, VASP, LITAF, ALAS1, GKN1, ANP32B, HSD17B12, ZNF207, TRAPPC2L, INSIG2, DCTN4, COPE, TPM4, OPTN, DNAJC3, MRPL35, PDCD2, S100A4, AURKAIP1, CALR, GLIPR1, TRPV2, PIK3IP1, HPGD, EIF4A1, PDK1, CD79A, LDHB, H3-3A, DERL1, TIMP3, GALNT6, TUBA1A, SVOPL, PRKD2, HIF1A, MRPL18, CCL5, NAF1, MT-ND4L, STX5, E2F5, BTG1, ATP5ME, COXFA4L3, RPLP1, ZFP36L2, IDH2, CUL4A, MRPL16, MT-ND2, MLEC, RPN1, SERPINA1, CCDC59, MED21, HLA-A, FAM120B, SDCBP, HSPA13, ITM2B, YWHAZ, CD2, TSPAN31, MT-CO1, GRAP2, MZT2A, DNTTIP2, IFITM1, NFKBIZ, ANKRD28, HAGH, LYZ, DERL2, PSMB7, CMTM6, LMNB1, SELENOS, LAPTM4A, SMAP1, TRA2B, STIM1, KDELR2, TTC3, SACM1L, MEF2C, ICAM2, RANBP1, TIFA, CST7, TMSB4X, GALNT11, OAZ1, CTSG, NAXE, SYNC, WARS1, PSME1, GOLT1B, GCSAML, RAB3A, TOPORS, POLR2L, PRELID1, IGLL5, FKBP4, HSPD1, INTS6L, MAPK6, EMP3, TPST2, PTGS1, ARL6IP4, BIK, TSPYL2, HLA-DMA, TUG1, NPC2, DYNLL1, FCGR2B, JSRP1, FCRL5, STYXL1, RNASET2, RBMX, POLR1F, BIRC3, TMEM59, SHISA5, CD37, AZIN1, PODXL2, MUC5AC, TXNIP, HM13, SELENOM, CCDC107, ERAP2, PAIP2B, JUND, XBP1, CFL2, RELB, BRCC3, HSP90AA1, BIN2, CNRIP1, MAN1A2, KMT2E, AIG1, GNG7, TRIR, DNAJB4, HSPA1B, TASL, CYBA, DUSP22, CD74, CATSPER1, STARD7, TALDO1, SOCS1, CST6, SMAD4, LPXN, TSC22D2, HEATR5A, ITM2C, NXF1, TMEM38B, SRPRB, ZDHHC12, LRRC28, PDIA3, UCP2, PDXK, ATF3, NSD1, WIPI1, SPCS1, RNMT, SLAMF7, SERPINH1, TNFRSF9, SPCS3, TMED5, PPIA, SPATS2, BAX, PSMB4, UBE2J2, LARP1, TLE3, HLA-F, LMNA, MAOB, DNAJA1, SF3A3, DPP7, SURF1, CADPS, RPL8, ISG15, TMEM208, IFT25, PREB, MLF1, AP2M1, RPS9, KLF2, HCST, RSRC1, SUSD3, COIL, HERPUD1, TMBIM6, SLC35B3, TENT5C, TPSAB1, CD44, HNRNPUL1, PPM1G, RHOB, GLUL, ODF2L, MAP3K8, SUB1, UBE2N, EHMT2, LSM5, EIF4E2, NDUFS8, RPL3, YBX1, IER5, TOP6BL, PTP4A1, KLF6, KRT8, KCTD18, IL33R, TMED4, LAT, FDX1, LMBRD1, DNAJB11, MT-ND1, PSMB9, HSPA1A, ILF3, NDUFA6, TCP1, MYL12A, SEC61B, NTM, SSR1, SDC1, CDKN2A, NOP58, MGMT, TMEM167A, SLC1A4, SMYD3, PARVB, SLC2A3, C19orf33, LIPF, CDC6, MICOS13, TRIM33, CKLF, DAPP1, CD3E, FAM217B, HSP90AB1, PGC, SHARPIN, CUTA, SRSF5, EIF2S3, RPS26, RAB11B, PSMB6, THAP12, CPNE3, PGRMC2, COX6A1, SSR3, HSPA1L, PRCC, ARID5B, CCNI, NDUFS7, DUSP1, LBR, TMEM233, MFF, IER2, VAPA, FOSL2, TXNDC11, PRDX4, CTSS, BAMBI, MCL1, CD52, GYPC, ADAM28, EEF1D, CXADR, DNAJC7, TLN1, HINT1, TFF2, JUNB, CITED2, RAD23A, ANXA2, LY6E, LEO1, PAK2, CNDP2, TRAM1, C1orf174, TUBA4A, NMRK1, SAT1, ZEB2, EIF3H, C1orf122, TMEM205, GPR65, SLC38A5, CFLAR, NELFE, CYTIP, FBXO32, HMGB1, GANAB, TRNAU1AP, COX16, ELF1, HNRNPH1, OAZ2, UNC50, ACTB, UBC, SLC25A33, MT-CO2, MT2A
Column: thnov12p0620s5.xlsx-positive_markergenes_mast-gene
Caption: Supplementary table 4  Click here for additional data file

Paper: PMC8692898
